Source: Rummagene, which extracts columns of genes from supplementary tables. Genes are given as human symbols even where the study used another organism, and not in the table's order.

Genes (5): IL4 IL2 IL10 IL17A CTLA4
Column: main.nxml-Table_1-Gene

Paper: PMC12860604
